Paper: PMC12836841
Gene lists read by software from the paper's tables and supplementary files (Rummagene). Names were converted to human gene symbols, whatever the organism studied; row order is not kept.

Column: 12931_2025_3456_MOESM1_ESM.docx-0-Gene_name
Genes (7): CCL5 CCL11 CPA3 TSLP MUC5AC GAPDH CCL24
